Paper: PMC5080539
Gene lists read by software from the paper's tables and supplementary files (Rummagene). Names were converted to human gene symbols, whatever the organism studied; row order is not kept.

Column: TH-116-02-15110891.nxml--Gene_symbol
Caption: at least partly with the estimated copy number determined by proteomic quantification (7) (▶ **Table 4**)  Estimated channel densities per platelet: electrophysiological and proteomic quantification. MK, megakaryocyte; Plt, platelet; Cm, circumference; pS, picoSiemens; pA, picoamperes; mV, millivoltsANO6KCNA3ORAI1TRPC6CLIC1,CLIC4ITPR1ITPR2
Genes (20): VDAC3, TMEM38B, KCNK17, VDAC2, KCNE3, PIEZO1, KCTD15, CLCA1, GJA4, TOMM40, GRINA, VDAC1, CLIC1, KCNN4, CLNS1A, GJA5, FXYD5, CLIC4, CLIC2, PKD1

Column: TH-116-02-15110891.nxml--Gene_symbol_1
Genes (25): SCN5A, SCN1B, KCTD11, KCNT2, KCNK17, SCN3B, KCNMA1, KCNK1, KCNN3, P2RX4, ORAI2, KCTD7, STX1B, PIEZO1, KCNG4, KCNE2, P2RX6, KCNQ4, PKD1, TPCN1, STIM2, SCNN1A, KCTD5, KCNRG, KCNMB3
